Paper: PMC12454109
Gene lists read by software from the paper's tables and supplementary files (Rummagene). Names were converted to human gene symbols, whatever the organism studied; row order is not kept.

Column: fmolb-12-1661697.nxml-TABLE_1-Protein
Genes (25): PCK2, HMGB1, PFKP, MRE11, METTL16, CPT2, PTBP1, XRCC1, PDHA1, NSUN2, TUFM, METTL3, YY1, NMNAT1, YAP1, CEACAM6, APOC2, IGF2BP3, ABCF1, TFEB, ALDOA, TEAD1, NUSAP1, CD274, DCBLD1
